Paper: PMC4102954
Gene lists read by software from the paper's tables and supplementary files (Rummagene). Names were converted to human gene symbols, whatever the organism studied; row order is not kept.

Column: bjc2014359a.nxml--Gene
Caption: including MYC, KIT and RET, were upregulated and 49 genes, including CDKN2C, were downregulated (**Table 2**)  Selected deregulated genes with their respective fold changesMYCRETKITFLT4CDKN2C
Genes (5): CDKN2C, FLT4, KIT, MYC, RET

Column: bjc2014359x1.xls-Significantly_deregulated_genes-Genes_up-regulated_in_secondary_angiosarcoma
Caption: Click here for additional data file
Genes (101): ALCAM, ANKRD1, APCDD1L, APLP1, BAMBI, BCHE, BNC2, C20orf204, CA4, CDCA7L, CDH15, CDKN2C, CETP, CHSY3, CMBL, COL22A1, CTLA4, DAND5, DNAH2, DPRX, DPY19L2, DPYD, DRC11, DST, EFEMP1, FLT4, GCOM1, GJC2, GK, GPR153, HOXA9, HPDL, HS3ST1, ICOS, IER3, IL17RA, ISLR2, ITGA3, ITGAX, ITPKA, KBTBD11, KCNF1, KCNIP1, KIT, LRFN4, LRP11, LXN, MAF, MAST4, MEOX2, MRAS, MT2A, MYC, MYO5C, N4BP3, NAGS, NDP, NLE1, NNMT, NRCAM, NRGN, NRIP3, NTSR1, P2RX6, PGM5, PIM1, PLAT, PLCD3, PLEKHG5, PMP22, PPDPF, PREX2, PROM1, RAB17, RASGRP3, RELN, RET, SCHIP1, SCN11A, SCN9A, SERPINB8, SERPINE1, SLC41A2, SLC6A6, SORL1, SPP1, STK32B, SULT1C4, TCF15, TCFL5, TGM2, TNFRSF12A, TRPC6, TRPM6, TUSC3, TYROBP, UNC5A, VWCE, WASF3, ZNF667, ZSCAN10
